Source: Rummagene, which extracts columns of genes from supplementary tables. Genes are given as human symbols even where the study used another organism, and not in the table's order.

Genes (1410): ABAT, ABCC3, ABCC5, ABHD11, ABRACL, ACAD8, ACAD9, ACADSB, ACAT1, ACCS, ACP2, ACP5, ACSS3, ACTG1, ACVR2A, ACYP2, ADA, ADA2, ADAMTS10, ADARB1, ADARB2, ADCK1, ADD1, ADGRA2, ADGRE2, ADISSP, ADK, ADM, ADO, ADORA2A, ADSS2, AFMID, AGA, AGAP3, AGAP4, AGAP9, AGO1, AGPS, AIFM3, AK1, AK5, AK9, ALDH16A1, ALDH3B1, ALDOC, ALG1L2, ALOX15, ALOX5AP, AMIGO2, AMZ2, ANGPT1, ANKEF1, ANKH, ANKRD34A, ANKRD36B, ANKRD50, ANKRD55, ANO9, ANP32A, ANXA3, AP5S1, APEH, APOBEC3A, APOBEC3B, APRT, ARAP1, ARG1, ARHGAP15, ARHGAP26, ARHGAP32, ARHGAP35, ARHGAP9, ARHGEF11, ARID5A, ARL3, ARL5A, ARMC7, ARMH1, ARMH2, ARMH3, ARNT, ARPIN, ARRB1, ARRDC1, ASAH1, ASB6, ASCC2, ASCC3, ASF1A, ASIC3, ASPH, ASRGL1, ASTE1, ATAD3A, ATAD3B, ATG12, ATG4C, ATG9B, ATN1, ATP10D, ATP1B1, ATP1B2, ATP5F1A, ATP5PD, ATP6V0E2, ATP8B3, ATPAF1, AUH, AUTS2, AXIN1, AZI2, B3GALT6, B3GALT9, B3GNT7, B4GALT4, B4GALT7, B4GAT1, BAG1, BAG3, BAIAP3, BAK1, BAP1, BAZ2B, BBIP1, BCL2L12, BDH2, BET1L, BICDL1, BIK, BIN1, BLM, BMP1, BOD1L1, BOK, BOP1, BORCS7, BRD2, BRD3, BRD7, BRF1, BRICD5, BRWD1, BTBD6, BTN3A2, BTN3A3, BTNL3, BTNL8, BUD13, BYSL, C10orf105, C11orf21, C17orf75, C19orf12, C1GALT1, C1orf159, C3AR1, C3orf62, C5orf22, C5orf63, C9orf72, CAMKK2, CAMSAP1, CANX, CAPN10, CAPS, CAPZB, CARD11, CARD6, CARF, CARMIL1, CATSPERG, CBFA2T2, CBLL1, CBX6, CCDC117, CCDC124, CCDC137, CCDC15, CCDC152, CCDC167, CCDC24, CCDC25, CCDC50, CCDC69, CCNY, CCP110, CCR3, CCR8, CCT8, CCZ1, CCZ1B, CD164, CD200, CD300H, CD300LB, CD300LD, CD302, CD33, CD48, CD6, CD70, CD81, CD93, CDC20, CDC25B, CDC42EP3, CDK10, CDK11A, CDK11B, CDK2AP1, CDKL1, CDKN1A, CDKN1B, CDYL, CEBPA, CELA1, CEP295, CEPT1, CERK, CERS5, CFAP119, CHAC2, CHAMP1, CHD2, CHKB, CHMP1A, CHST13, CHUK, CIAO3, CILK1, CIMAP2, CIPC, CKB, CLEC10A, CLEC11A, CLEC12A, CLEC5A, CLEC7A, CLHC1, CLK4, CLN3, CLN6, CLTB, CMC1, CMIP, CMSS1, CMTM3, CNR2, COG1, COL5A3, COPG2, CORO1B, COX15, COX6C, CPEB2, CPEB4, CPLANE2, CPNE2, CPQ, CPSF2, CPSF6, CRACR2B, CRAMP1, CRCP, CREB3L4, CREB5, CRIM1, CRISPLD2, CROCC, CRY2, CRYBG1, CRYZL1, CSF3R, CSGALNACT1, CSNK2A1, CSRP1, CSTB, CSTF2T, CTSC, CTSF, CTSH, CTSK, CTSL, CTSW, CUL4A, CUL7, CXCL16, CXXC1, CYB5D2, CYB5R4, CYP27A1, CYP2S1, CYP2U1, CYP4V2, CYSLTR2, CYTH1, CZIB, D2HGDH, DAD1, DAGLA, DAPK2, DAPK3, DBN1, DBNDD1, DCAF16, DCAF4, DCHS1, DCP2, DDB1, DDB2, DDHD2, DDX5, DDX60L, DEAF1, DEF6, DEGS1, DELE1, DENND6B, DGCR6L, DGKQ, DHRS9, DIAPH1, DIP2A, DIPK1B, DIS3L, DLEC1, DMAP1, DMPK, DNAJA4, DNAJB14, DNAJC17, DNAJC27, DNASE1, DNLZ, DNMBP, DNTTIP2, DOLPP1, DPP4, DPP9, DPY19L1, DRAP1, DRAXIN, DTX4, DUSP22, EAF2, EBF4, EBLN2, ECHDC1, ECHDC2, ECI1, ECT2, EGF, EGLN2, EHD4, EHMT1, EID2B, EIF2A, EIF3G, EIF4A1, EIF4A3, EIF4E3, ELAPOR1, ELK3, ELMOD2, ELOVL6, EMC1, EMILIN2, EML4, ENPP3, ENTPD4, ENTR1, ERAP2, ERC1, ERCC4, ERO1A, ESS2, ETFB, ETV6, ETV7, EVL, EWSR1, EXD3, EXOC1, EXOC2, EXOC6B, EXOC8, EXOSC1, EXT2, FAAP24, FAM135A, FAM149B1, FAM174A, FAM20B, FAM43A, FAM50B, FAM89A, FANCD2, FANCG, FARP2, FASTKD2, FBLN5, FBXO38, FBXO41, FBXO42, FBXW4, FCER1A, FCER1G, FCGR2B, FCGR3A, FEM1C, FGD4, FGGY, FHIT, FHL3, FIBP, FIGNL1, FIRRM, FKBP1A, FLVCR2, FLYWCH1, FMO5, FNDC10, FNIP1, FOLR3, FPR2, FRAT2, FREY1, FSTL1, FSTL3, FUT7, FYB1, FZD1, GABPB2, GAL3ST4, GALK1, GALNT6, GAREM2, GATA2, GBA2, GCLC, GCNT4, GEMIN4, GID4, GIMAP1, GIMAP8, GIT1, GLO1, GM2A, GMEB2, GMPR, GNAS, GNE, GNMT, GNS, GOLGA1, GOLIM4, GPN3, GPR162, GPR180, GPR35, GPR55, GPRIN3, GPSM3, GRB2, GRHPR, GRK2, GRPEL1, GRPEL2, GSAP, GSN, GSTM2, GSTM4, GSTO1, GTF2E2, GTF2I, GTF2IRD2B, GTF3C6, GTPBP2, GYPE, H1-0, H1-6, H2AC7, H2AZ2, H4C11, H4C2, H4C4, H4C6, HACD4, HADH, HAGHL, HBD, HBG1, HBZ, HDAC10, HDGFL2, HDHD3, HEATR5B, HEMK2, HERC1, HGS, HIF1A, HIP1, HIPK2, HLA-A, HLA-B, HLA-C, HLA-DQA1, HLA-DQB1, HLA-DRB1, HLA-DRB5, HLA-F, HLTF, HMBS, HMGN1, HMMR, HOOK2, HOPX, HPCAL1, HPGD, HPS4, HSBP1L1, HSD17B12, HSDL1, HSF2, HSF5, HSP90B1, HYAL3, HYLS1, IBA57, IDH2, IDO1, IER2, IFFO1, IFITM3, IFNAR2-IL10RB, IFRD1, IFT27, IFT38, IFT54, IFT80, IGHMBP2, IGSF8, IKBIP, IKBKB, IL15RA, IL16, IL32, IMPA2, IMPDH2, ING5, INO80B, INPP4A, INSL3, INTS14, INTS15, INTS4, IP6K2, IRF2BP1, IRF7, ISCA2, ISCU, ITGAX, ITGB1BP1, ITGB2, ITPR3, ITPRIP, JAK3, JAKMIP2, JAZF1, JRKL, JUNB, KAT8, KATNA1, KAZN, KCNK7, KCNQ5, KCTD10, KDM1B, KDM6B, KDSR, KHNYN, KIAA0319, KIAA0825, KIF1C, KLF13, KLHL25, KLHL6, KLHL7, KLRC2, KLRK1, KMT5A, KMT5C, L3MBTL3, LARS2, LATS1, LAX1, LCP2, LDLRAD3, LGALS12, LGR6, LILRA6, LILRB2, LILRB3, LIN7A, LINS1, LIPE, LIPT1, LLGL1, LMOD1, LMTK1, LOC122539214, LOXHD1, LOXL2, LPAR1, LPGAT1, LPIN1, LRFN4, LRPAP1, LRRC14, LRRC42, LRRC47, LRRK1, LRRK2, LSM11, LSM7, LTA4H, LTBP3, LTN1, LY9, LYG1, LZTFL1, MAEA, MAF, MAML1, MAN1B1, MAN2A2, MAN2B1, MAP2K2, MAP2K5, MAP3K1, MAP3K11, MAP3K12, MAP4K5, MAPDA, MAPK11, MAPK3, MAPK6, MAPK9, MAPKAPK5, MARCHF6, MARCO, MAST3, MAST4, MAVS, MAX, MBLAC1, MBOAT1, MBOAT7, MC1R, MCCC1, MCM9, MCTP2, MCUR1, MDGA1, MDM2, MEGF9, MEI1, MEMO1, MEN1, MERTK, METAP1D, METRNL, METTL14, METTL27, METTL2B, METTL4, MFGE8, MFN2, MGMT, MGST2, MICALL1, MICOS10, MILR1, MLH1, MLKL, MLLT11, MMAB, MMP24OS, MOB2, MORC2, MPG, MPZ, MPZL1, MPZL2, MRC2, MRPL18, MRPL27, MRPL3, MRPL37, MRPL48, MRPL50, MRPL55, MRPS15, MRPS30, MRPS6, MS4A2, MSH2, MSMO1, MSR1, MT1E, MTERF4, MTHFS, MTOR, MTPAP, MTURN, MVB12A, MVP, MXD3, MYBBP1A, MYBPC3, MYBPH, MYL6, MYO5A, MYO6, MYO7B, MYOF, MYOM1, MZF1, NAA25, NAA30, NAA38, NACC2, NBPF1, NBPF11, NBPF3, NBPF8, NCBP2AS2, NCOA4, NCOR1, NDOR1, NDST1, NDUFA8, NDUFS7, NDUFS8, NDUFV3, NECAB2, NECAP1, NECTIN2, NEK6, NELFB, NEMP2, NF2, NFATC1, NFE2L1, NFRKB, NFXL1, NID1, NIF3L1, NIPSNAP1, NLRX1, NME3, NME6, NME8, NMT2, NOB1, NOC2L, NOL12, NOMO2, NOP10, NOP56, NOTCH1, NOTCH2NLA, NOXA1, NPC1, NPIPB13, NPIPB15, NPIPB2, NPIPB5, NPLOC4, NR1D2, NR1H3, NSFL1C, NSMF, NT5C2, NT5E, NT5M, NTSR1, NUAK2, NUB1, NUDT22, NUDT5, NUP133, NUP153, NUP50, NUP88, NXPE3, OCM, OGDH, OLFM4, OPA1, OPTN, OR52N4, ORC2, ORM1, ORMDL3, OSBP2, OSBPL11, OSBPL5, OSBPL9, OSCAR, OTUD1, P2RX4, PABIR1, PANX1, PANX2, PARP1, PARS2, PASK, PCBD1, PCIF1, PCM1, PCNT, PCP2, PCTP, PCYOX1L, PDCD6, PDCD6IP, PDE12, PDE4DIP, PDGFC, PDIA5, PDZD8, PDZK1IP1, PELO, PEX10, PEX7, PF4, PGAP6, PGGHG, PGM3, PHB2, PHF19, PHLDB2, PICK1, PIGG, PIGK, PIGV, PIK3CB, PIK3R4, PIK3R5, PIP4K2C, PITPNA, PITPNM2, PITRM1, PLA2G7, PLAC8, PLAGL1, PLB1, PLCB1, PLCG1, PLCL1, PLD2, PLD6, PLEKHA3, PLGLB2, PLK1, PLOD1, PLPP6, PLPPR2, PLXND1, PMPCB, PMS1, PNKD, PNPO, POC5, POFUT3, POGLUT3, POLE4, POLG2, POLR1F, POLR2E, POLR3D, PPARD, PPAT, PPCDC, PPDPF, PPFIBP2, PPIF, PPIL3, PPM1A, PPM1M, PPP1R14A, PPP1R16A, PPP1R21, PPP2CA, PPP4R1, PPP5C, PRCP, PRDM4, PRDM8, PRDX1, PRDX5, PRELID1, PRKAR1B, PRKRA, PRMT2, PRMT6, PRMT7, PRMT9, PROCR, PROK2, PRORP, PRRC1, PRSS21, PRSS57, PSAT1, PSKH1, PSMA4, PSMA5, PSMB3, PSMB7, PSMD11, PSMD13, PSMG3, PTCD2, PTGER4, PTGES2, PTK2, PTOV1, PTPA, PTPRM, PTPRN2, PTRH1, PTRH2, PTTG1IP, PXYLP1, PYCR2, PYGB, PYROXD1, QPCT, QTGAL, RAB19, RAB30, RAB36, RAB40C, RAB4A, RAB4B, RAB6B, RABL2A, RABL2B, RALGAPA2, RAPGEFL1, RASA4B, RASGRP3, RASSF7, RB1CC1, RBBP4, RBCK1, RBIS, RBM12, RBM15B, RBM6, RBMS2, RCBTB1, RCBTB2, RCHY1, RCN3, RCOR3, REEP5, RELA, REST, RETN, REV1, RFC1, RFC4, RFWD3, RFX7, RGP1, RHNO1, RHOBTB2, RHOT2, RIC8A, RIC8B, RIDA, RIOX2, RIPK1, RIT1, RMDN3, RMND5B, RNASE1, RNASET2, RNF144B, RNF170, RNF2, RNF44, RNFT1, RNH1, RPH3A, RPL17, RPL18, RPL23, RPL36AL, RPL38, RPL8, RPP25L, RPS26, RPS5, RPS6KC1, RPUSD2, RRAGD, RRP1, RRP12, RRP1B, RRP7A, RSRP1, RTL10, RTN1, RTN4, RTRAF, RUNX2, RUSC2, S100A10, S100P, S1PR1, S1PR5, SACK1G, SACM1L, SAFB2, SAMD10, SAMSN1, SARDH, SARM1, SART1, SCD5, SCO2, SCP2, SCRN2, SDHAF3, SDHC, SDK2, SEC14L4, SECISBP2L, SEL1L, SELENOO, SELENOW, SELL, SEPHS1, SEPSECS, SEPTIN11, SEPTIN2, SEPTIN8, SERINC1, SERPINB6, SERPINE1, SETD2, SF1, SF3A3, SF3B2, SFMBT2, SFXN3, SGMS1, SH3PXD2A, SHROOM1, SIDT2, SIGLEC14, SIPA1L2, SIRAL1, SIRPB2, SKAP2, SKP2, SLA, SLAMF1, SLAMF8, SLC12A4, SLC12A7, SLC15A3, SLC16A11, SLC16A5, SLC16A6, SLC24A3, SLC25A11, SLC25A17, SLC25A29, SLC25A3, SLC25A30, SLC25A35, SLC25A44, SLC25A45, SLC26A6, SLC30A1, SLC33A2, SLC36A1, SLC38A10, SLC38A6, SLC39A3, SLC4A2, SLC66A1, SLC67A1, SLC6A12, SLC6A6, SLC71A2, SLC7A8, SLFN12, SLFN12L, SLFN5, SMAD5, SMAP1, SMG5, SMIM1, SMIM12, SMIM19, SMPD2, SMYD3, SMYD4, SNED1, SNIP1, SNRPD2, SNX1, SOAT1, SOCS1, SOS1, SOX4, SP1, SPACDR, SPAG7, SPATA20, SPATA24, SPATA33, SPCS3, SPDL1, SPDYC, SPDYE18, SPECC1L, SPINK2, SPMIP4, SPRYD3, SPTBN1, SPTLC2, SQLE, SRC, SRD5A1, SRGAP2B, SRP14, SRXN1, SSR1, SSR3, ST14, ST3GAL1, ST6GALNAC2, ST6GALNAC6, ST8SIA6, STAMBP, STAT6, STAU2, STIM1, STING1, STK32C, STRADB, STX11, STX3, SUCLG2, SUCO, SULF2, SULT1A1, SUMF2, SUPT5H, SUPV3L1, SWI5, SYF2, SYNE1, SYNGR1, SYNGR2, SYVN1, TACC1, TAFA2, TAGLN, TAPT1, TAS2R5, TBC1D1, TBC1D31, TBC1D9, TBKBP1, TC2N, TCEANC2, TCF12, TCF7L2, TCTA, TDP2, TESMIN, TEX10, TEX264, TFIP11, TGIF1, TGS1, THAP12, THBS3, THUMPD3, TIAM2, TIGAR, TIGD6, TIGD7, TIPARP, TIRAP, TJP3, TLE1, TLE5, TLR10, TLR6, TM2D2, TM2D3, TM7SF2, TMA7B, TMC6, TMC8, TMED4, TMEM116, TMEM127, TMEM143, TMEM14A, TMEM158, TMEM204, TMEM223, TMEM263, TMEM50A, TMEM69, TMEM86A, TMEM9B, TMX4, TNFRSF18, TNFRSF4, TNFSF12, TNIP2, TNNT1, TNPO3, TOGARAM2, TOM1, TOMM34, TOP3B, TOP6BL, TP53BP1, TPCN2, TPD52, TPM1, TPM2, TPM3, TPST2, TRAM2, TRAPPC13, TRIAP1, TRIB3, TRIM38, TRIOBP, TRIP12, TRPC4AP, TRPV2, TSNARE1, TSPAN3, TSPAN32, TSPAN4, TSPO, TSPO2, TSPYL5, TSTD2, TTC24, TTC9, TTLL12, TTLL4, TUBB2A, TUBGCP2, TULP3, TXK, TXNDC17, TXNL4A, TYMP, TYW2, U2AF1, U2AF1L4, UBASH3A, UBE2D2, UBE2N, UBE3D, UBOX5, UBXN1, UBXN2A, UBXN6, UCP3, UGDH, ULK2, UMAD1, UNC13D, UNC93B1, UPF2, UPK3BL2, UQCRC2, UQCRFS1, URGCP, USO1, USP10, USP45, USP46, USP53, UTP3, UTS2, VAMP1, VAMP8, VAT1, VEGFA, VENTX, VEZT, VMA22, VPS13C, VPS16, VPS35, VPS72, VWA8, VWF, WARS1, WASHC1, WASHC2C, WDFY3, WDFY4, WDR18, WDR19, WDR24, WDR26, WDR27, WDR6, WDSUB1, WLS, WNK1, WRAP73, WRNIP1, WSB2, XAB2, XKR8, XXYLT1, YARS1, YEATS4, YRDC, ZBTB38, ZC2HC1A, ZC3H18, ZC3H3, ZC3H7B, ZCCHC24, ZCCHC7, ZDHHC2, ZDHHC4, ZFAND1, ZFPM1, ZGRF1, ZMYND10, ZMYND8, ZNF10, ZNF132, ZNF154, ZNF16, ZNF213, ZNF256, ZNF257, ZNF267, ZNF28, ZNF281, ZNF300, ZNF320, ZNF322, ZNF33A, ZNF354A, ZNF358, ZNF367, ZNF429, ZNF430, ZNF431, ZNF467, ZNF48, ZNF484, ZNF516, ZNF517, ZNF525, ZNF528, ZNF563, ZNF585B, ZNF587B, ZNF589, ZNF600, ZNF605, ZNF613, ZNF658, ZNF672, ZNF701, ZNF717, ZNF718, ZNF736, ZNF740, ZNF749, ZNF765, ZNF770, ZNF773, ZNF783, ZNF792, ZNF800, ZNF813, ZNF829, ZNF90, ZNG1A, ZSCAN12, ZSCAN16, ZSCAN2, ZSCAN26, ZSCAN9
Column: 42003_2026_10840_MOESM5_ESM.xlsx-S8-Unnamed_5

Genes (1410): ABAT, ABCC3, ABCC5, ABHD11, ABRACL, ACAD8, ACAD9, ACADSB, ACAT1, ACCS, ACP2, ACP5, ACSS3, ACTG1, ACVR2A, ACYP2, ADA, ADA2, ADAMTS10, ADARB1, ADARB2, ADCK1, ADD1, ADGRA2, ADGRE2, ADISSP, ADK, ADM, ADO, ADORA2A, ADSS2, AFMID, AGA, AGAP3, AGAP4, AGAP9, AGO1, AGPS, AIFM3, AK1, AK5, AK9, ALDH16A1, ALDH3B1, ALDOC, ALG1L2, ALOX15, ALOX5AP, AMIGO2, AMZ2, ANGPT1, ANKEF1, ANKH, ANKRD34A, ANKRD36B, ANKRD50, ANKRD55, ANO9, ANP32A, ANXA3, AP5S1, APEH, APOBEC3A, APOBEC3B, APRT, ARAP1, ARG1, ARHGAP15, ARHGAP26, ARHGAP32, ARHGAP35, ARHGAP9, ARHGEF11, ARID5A, ARL3, ARL5A, ARMC7, ARMH1, ARMH2, ARMH3, ARNT, ARPIN, ARRB1, ARRDC1, ASAH1, ASB6, ASCC2, ASCC3, ASF1A, ASIC3, ASPH, ASRGL1, ASTE1, ATAD3A, ATAD3B, ATG12, ATG4C, ATG9B, ATN1, ATP10D, ATP1B1, ATP1B2, ATP5F1A, ATP5PD, ATP6V0E2, ATP8B3, ATPAF1, AUH, AUTS2, AXIN1, AZI2, B3GALT6, B3GALT9, B3GNT7, B4GALT4, B4GALT7, B4GAT1, BAG1, BAG3, BAIAP3, BAK1, BAP1, BAZ2B, BBIP1, BCL2L12, BDH2, BET1L, BICDL1, BIK, BIN1, BLM, BMP1, BOD1L1, BOK, BOP1, BORCS7, BRD2, BRD3, BRD7, BRF1, BRICD5, BRWD1, BTBD6, BTN3A2, BTN3A3, BTNL3, BTNL8, BUD13, BYSL, C10orf105, C11orf21, C17orf75, C19orf12, C1GALT1, C1orf159, C3AR1, C3orf62, C5orf22, C5orf63, C9orf72, CAMKK2, CAMSAP1, CANX, CAPN10, CAPS, CAPZB, CARD11, CARD6, CARF, CARMIL1, CATSPERG, CBFA2T2, CBLL1, CBX6, CCDC117, CCDC124, CCDC137, CCDC15, CCDC152, CCDC167, CCDC24, CCDC25, CCDC50, CCDC69, CCNY, CCP110, CCR3, CCR8, CCT8, CCZ1, CCZ1B, CD164, CD200, CD300H, CD300LB, CD300LD, CD302, CD33, CD48, CD6, CD70, CD81, CD93, CDC20, CDC25B, CDC42EP3, CDK10, CDK11A, CDK11B, CDK2AP1, CDKL1, CDKN1A, CDKN1B, CDYL, CEBPA, CELA1, CEP295, CEPT1, CERK, CERS5, CFAP119, CHAC2, CHAMP1, CHD2, CHKB, CHMP1A, CHST13, CHUK, CIAO3, CILK1, CIMAP2, CIPC, CKB, CLEC10A, CLEC11A, CLEC12A, CLEC5A, CLEC7A, CLHC1, CLK4, CLN3, CLN6, CLTB, CMC1, CMIP, CMSS1, CMTM3, CNR2, COG1, COL5A3, COPG2, CORO1B, COX15, COX6C, CPEB2, CPEB4, CPLANE2, CPNE2, CPQ, CPSF2, CPSF6, CRACR2B, CRAMP1, CRCP, CREB3L4, CREB5, CRIM1, CRISPLD2, CROCC, CRY2, CRYBG1, CRYZL1, CSF3R, CSGALNACT1, CSNK2A1, CSRP1, CSTB, CSTF2T, CTSC, CTSF, CTSH, CTSK, CTSL, CTSW, CUL4A, CUL7, CXCL16, CXXC1, CYB5D2, CYB5R4, CYP27A1, CYP2S1, CYP2U1, CYP4V2, CYSLTR2, CYTH1, CZIB, D2HGDH, DAD1, DAGLA, DAPK2, DAPK3, DBN1, DBNDD1, DCAF16, DCAF4, DCHS1, DCP2, DDB1, DDB2, DDHD2, DDX5, DDX60L, DEAF1, DEF6, DEGS1, DELE1, DENND6B, DGCR6L, DGKQ, DHRS9, DIAPH1, DIP2A, DIPK1B, DIS3L, DLEC1, DMAP1, DMPK, DNAJA4, DNAJB14, DNAJC17, DNAJC27, DNASE1, DNLZ, DNMBP, DNTTIP2, DOLPP1, DPP4, DPP9, DPY19L1, DRAP1, DRAXIN, DTX4, DUSP22, EAF2, EBF4, EBLN2, ECHDC1, ECHDC2, ECI1, ECT2, EGF, EGLN2, EHD4, EHMT1, EID2B, EIF2A, EIF3G, EIF4A1, EIF4A3, EIF4E3, ELAPOR1, ELK3, ELMOD2, ELOVL6, EMC1, EMILIN2, EML4, ENPP3, ENTPD4, ENTR1, ERAP2, ERC1, ERCC4, ERO1A, ESS2, ETFB, ETV6, ETV7, EVL, EWSR1, EXD3, EXOC1, EXOC2, EXOC6B, EXOC8, EXOSC1, EXT2, FAAP24, FAM135A, FAM149B1, FAM174A, FAM20B, FAM43A, FAM50B, FAM89A, FANCD2, FANCG, FARP2, FASTKD2, FBLN5, FBXO38, FBXO41, FBXO42, FBXW4, FCER1A, FCER1G, FCGR2B, FCGR3A, FEM1C, FGD4, FGGY, FHIT, FHL3, FIBP, FIGNL1, FIRRM, FKBP1A, FLVCR2, FLYWCH1, FMO5, FNDC10, FNIP1, FOLR3, FPR2, FRAT2, FREY1, FSTL1, FSTL3, FUT7, FYB1, FZD1, GABPB2, GAL3ST4, GALK1, GALNT6, GAREM2, GATA2, GBA2, GCLC, GCNT4, GEMIN4, GID4, GIMAP1, GIMAP8, GIT1, GLO1, GM2A, GMEB2, GMPR, GNAS, GNE, GNMT, GNS, GOLGA1, GOLIM4, GPN3, GPR162, GPR180, GPR35, GPR55, GPRIN3, GPSM3, GRB2, GRHPR, GRK2, GRPEL1, GRPEL2, GSAP, GSN, GSTM2, GSTM4, GSTO1, GTF2E2, GTF2I, GTF2IRD2B, GTF3C6, GTPBP2, GYPE, H1-0, H1-6, H2AC7, H2AZ2, H4C11, H4C2, H4C4, H4C6, HACD4, HADH, HAGHL, HBD, HBG1, HBZ, HDAC10, HDGFL2, HDHD3, HEATR5B, HEMK2, HERC1, HGS, HIF1A, HIP1, HIPK2, HLA-A, HLA-B, HLA-C, HLA-DQA1, HLA-DQB1, HLA-DRB1, HLA-DRB5, HLA-F, HLTF, HMBS, HMGN1, HMMR, HOOK2, HOPX, HPCAL1, HPGD, HPS4, HSBP1L1, HSD17B12, HSDL1, HSF2, HSF5, HSP90B1, HYAL3, HYLS1, IBA57, IDH2, IDO1, IER2, IFFO1, IFITM3, IFNAR2, IFRD1, IFT27, IFT38, IFT54, IFT80, IGHMBP2, IGSF8, IKBIP, IKBKB, IL15RA, IL16, IL32, IMPA2, IMPDH2, ING5, INO80B, INPP4A, INSL3, INTS14, INTS15, INTS4, IP6K2, IRF2BP1, IRF7, ISCA2, ISCU, ITGAX, ITGB1BP1, ITGB2, ITPR3, ITPRIP, JAK3, JAKMIP2, JAZF1, JRKL, JUNB, KAT8, KATNA1, KAZN, KCNK7, KCNQ5, KCTD10, KDM1B, KDM6B, KDSR, KHNYN, KIAA0319, KIAA0825, KIF1C, KLF13, KLHL25, KLHL6, KLHL7, KLRC2, KLRK1, KMT5A, KMT5C, L3MBTL3, LARS2, LATS1, LAX1, LCP2, LDLRAD3, LGALS12, LGR6, LILRA6, LILRB2, LILRB3, LIN7A, LINS1, LIPE, LIPT1, LLGL1, LMOD1, LMTK1, LOC122539214, LOXHD1, LOXL2, LPAR1, LPGAT1, LPIN1, LRFN4, LRPAP1, LRRC14, LRRC37A2, LRRC42, LRRC47, LRRK1, LRRK2, LSM11, LSM7, LTA4H, LTBP3, LTN1, LY9, LYG1, LZTFL1, MAEA, MAF, MAML1, MAN1B1, MAN2A2, MAN2B1, MAP2K2, MAP2K5, MAP3K1, MAP3K11, MAP3K12, MAP4K5, MAPDA, MAPK11, MAPK3, MAPK6, MAPK9, MAPKAPK5, MARCHF6, MARCO, MAST3, MAST4, MAVS, MAX, MBLAC1, MBOAT1, MBOAT7, MC1R, MCCC1, MCM9, MCTP2, MCUR1, MDGA1, MDM2, MEGF9, MEI1, MEMO1, MEN1, MERTK, METAP1D, METRNL, METTL14, METTL27, METTL2B, METTL4, MFGE8, MFN2, MGMT, MGST2, MICALL1, MICOS10, MILR1, MLH1, MLKL, MLLT11, MMAB, MMP24OS, MOB2, MORC2, MPG, MPZ, MPZL1, MPZL2, MRC2, MRPL18, MRPL27, MRPL3, MRPL37, MRPL48, MRPL50, MRPL55, MRPS15, MRPS30, MRPS6, MS4A2, MSH2, MSMO1, MSR1, MT1E, MTERF4, MTHFS, MTOR, MTPAP, MTURN, MVB12A, MVP, MXD3, MYBBP1A, MYBPC3, MYBPH, MYL6, MYO5A, MYO6, MYO7B, MYOF, MYOM1, MZF1, NAA25, NAA30, NAA38, NACC2, NBPF1, NBPF11, NBPF3, NBPF8, NCBP2AS2, NCOA4, NCOR1, NDOR1, NDST1, NDUFA8, NDUFS7, NDUFS8, NDUFV3, NECAB2, NECAP1, NECTIN2, NEK6, NELFB, NEMP2, NF2, NFATC1, NFE2L1, NFRKB, NFXL1, NID1, NIF3L1, NIPSNAP1, NLRX1, NME3, NME6, NME8, NMT2, NOB1, NOC2L, NOL12, NOMO2, NOP10, NOP56, NOTCH1, NOTCH2NLA, NOXA1, NPC1, NPIPB13, NPIPB15, NPIPB2, NPIPB5, NPLOC4, NR1D2, NR1H3, NSFL1C, NSMF, NT5C2, NT5E, NT5M, NTSR1, NUAK2, NUB1, NUDT22, NUDT5, NUP133, NUP153, NUP50, NUP88, NXPE3, OCM, OGDH, OLFM4, OPA1, OPTN, OR52N4, ORC2, ORM1, ORMDL3, OSBP2, OSBPL11, OSBPL5, OSBPL9, OSCAR, OTUD1, P2RX4, PABIR1, PANX1, PANX2, PARP1, PARS2, PASK, PCBD1, PCIF1, PCM1, PCNT, PCP2, PCTP, PCYOX1L, PDCD6, PDCD6IP, PDE12, PDE4DIP, PDGFC, PDIA5, PDZD8, PDZK1IP1, PELO, PEX10, PEX7, PF4, PGAP6, PGGHG, PGM3, PHB2, PHF19, PHLDB2, PICK1, PIGG, PIGK, PIGV, PIK3CB, PIK3R4, PIK3R5, PIP4K2C, PITPNA, PITPNM2, PITRM1, PLA2G7, PLAC8, PLAGL1, PLB1, PLCB1, PLCG1, PLCL1, PLD2, PLD6, PLEKHA3, PLGLB2, PLK1, PLOD1, PLPP6, PLPPR2, PLXND1, PMPCB, PMS1, PNKD, PNPO, POC5, POFUT3, POGLUT3, POLE4, POLG2, POLR1F, POLR2E, POLR3D, PPARD, PPAT, PPCDC, PPDPF, PPFIBP2, PPIF, PPIL3, PPM1A, PPM1M, PPP1R14A, PPP1R16A, PPP1R21, PPP2CA, PPP4R1, PPP5C, PRCP, PRDM4, PRDM8, PRDX1, PRDX5, PRELID1, PRKAR1B, PRKRA, PRMT2, PRMT6, PRMT7, PRMT9, PROCR, PROK2, PRORP, PRRC1, PRSS21, PRSS57, PSAT1, PSKH1, PSMA4, PSMA5, PSMB3, PSMB7, PSMD11, PSMD13, PSMG3, PTCD2, PTGER4, PTGES2, PTK2, PTOV1, PTPA, PTPRM, PTPRN2, PTRH1, PTRH2, PTTG1IP, PXYLP1, PYCR2, PYGB, PYROXD1, QPCT, QTGAL, RAB19, RAB30, RAB36, RAB40C, RAB4A, RAB4B, RAB6B, RABL2A, RABL2B, RALGAPA2, RAPGEFL1, RASA4B, RASGRP3, RASSF7, RB1CC1, RBBP4, RBCK1, RBIS, RBM12, RBM15B, RBM6, RBMS2, RCBTB1, RCBTB2, RCHY1, RCN3, RCOR3, REEP5, RELA, REST, RETN, REV1, RFC1, RFC4, RFWD3, RFX7, RGP1, RHNO1, RHOBTB2, RHOT2, RIC8A, RIC8B, RIDA, RIOX2, RIPK1, RIT1, RMDN3, RMND5B, RNASE1, RNASET2, RNF144B, RNF170, RNF2, RNF44, RNFT1, RNH1, RPH3A, RPL17, RPL18, RPL23, RPL36AL, RPL38, RPL8, RPP25L, RPS26, RPS5, RPS6KC1, RPUSD2, RRAGD, RRP1, RRP12, RRP1B, RRP7A, RSRP1, RTL10, RTN1, RTN4, RTRAF, RUNX2, RUSC2, S100A10, S100P, S1PR1, S1PR5, SACK1G, SACM1L, SAFB2, SAMD10, SAMSN1, SARDH, SARM1, SART1, SCD5, SCO2, SCP2, SCRN2, SDHAF3, SDHC, SDK2, SEC14L4, SECISBP2L, SEL1L, SELENOO, SELENOW, SELL, SEPHS1, SEPSECS, SEPTIN11, SEPTIN2, SEPTIN8, SERINC1, SERPINB6, SERPINE1, SETD2, SF1, SF3A3, SF3B2, SFMBT2, SFXN3, SGMS1, SH3PXD2A, SHROOM1, SIDT2, SIGLEC14, SIPA1L2, SIRAL1, SIRPB2, SKAP2, SKP2, SLA, SLAMF1, SLAMF8, SLC12A4, SLC12A7, SLC15A3, SLC16A11, SLC16A5, SLC16A6, SLC24A3, SLC25A11, SLC25A17, SLC25A29, SLC25A3, SLC25A30, SLC25A35, SLC25A44, SLC25A45, SLC26A6, SLC30A1, SLC33A2, SLC36A1, SLC38A10, SLC38A6, SLC39A3, SLC4A2, SLC66A1, SLC67A1, SLC6A12, SLC6A6, SLC71A2, SLC7A8, SLFN12, SLFN12L, SLFN5, SMAD5, SMAP1, SMG5, SMIM1, SMIM12, SMIM19, SMPD2, SMYD3, SMYD4, SNED1, SNIP1, SNRPD2, SNX1, SOAT1, SOCS1, SOS1, SOX4, SP1, SPACDR, SPAG7, SPATA20, SPATA24, SPATA33, SPCS3, SPDL1, SPDYC, SPDYE18, SPECC1L, SPINK2, SPMIP4, SPRYD3, SPTBN1, SPTLC2, SQLE, SRC, SRD5A1, SRGAP2B, SRP14, SRXN1, SSR1, SSR3, ST14, ST3GAL1, ST6GALNAC2, ST6GALNAC6, ST8SIA6, STAMBP, STAT6, STAU2, STIM1, STING1, STK32C, STRADB, STX11, STX3, SUCLG2, SUCO, SULF2, SULT1A1, SUMF2, SUPT5H, SUPV3L1, SWI5, SYF2, SYNE1, SYNGR1, SYNGR2, SYVN1, TACC1, TAFA2, TAGLN, TAPT1, TAS2R5, TBC1D1, TBC1D31, TBC1D9, TBKBP1, TC2N, TCEANC2, TCF12, TCF7L2, TCTA, TDP2, TESMIN, TEX10, TEX264, TFIP11, TGIF1, TGS1, THAP12, THBS3, THUMPD3, TIAM2, TIGAR, TIGD6, TIGD7, TIPARP, TIRAP, TJP3, TLE1, TLE5, TLR10, TLR6, TM2D2, TM2D3, TM7SF2, TMC6, TMC8, TMED4, TMEM116, TMEM127, TMEM143, TMEM14A, TMEM158, TMEM204, TMEM223, TMEM263, TMEM50A, TMEM69, TMEM86A, TMEM9B, TMX4, TNFRSF18, TNFRSF4, TNFSF12, TNIP2, TNNT1, TNPO3, TOGARAM2, TOM1, TOMM34, TOP3B, TOP6BL, TP53BP1, TPCN2, TPD52, TPM1, TPM2, TPM3, TPST2, TRAM2, TRAPPC13, TRIAP1, TRIB3, TRIM38, TRIOBP, TRIP12, TRPC4AP, TRPV2, TSNARE1, TSPAN3, TSPAN32, TSPAN4, TSPO, TSPO2, TSPYL5, TSTD2, TTC24, TTC9, TTLL12, TTLL4, TUBB2A, TUBGCP2, TULP3, TXK, TXNDC17, TXNL4A, TYMP, TYW2, U2AF1, U2AF1L4, UBASH3A, UBE2D2, UBE2N, UBE3D, UBOX5, UBXN1, UBXN2A, UBXN6, UCP3, UGDH, ULK2, UMAD1, UNC13D, UNC93B1, UPF2, UPK3BL2, UQCRC2, UQCRFS1, URGCP, USO1, USP10, USP45, USP46, USP53, UTP3, UTS2, VAMP1, VAMP8, VAT1, VEGFA, VENTX, VEZT, VMA22, VPS13C, VPS16, VPS35, VPS72, VWA8, VWF, WARS1, WASHC1, WASHC2C, WDFY3, WDFY4, WDR18, WDR19, WDR24, WDR26, WDR27, WDR6, WDSUB1, WLS, WNK1, WRAP73, WRNIP1, WSB2, XAB2, XKR8, XXYLT1, YARS1, YEATS4, YRDC, ZBTB38, ZC2HC1A, ZC3H18, ZC3H3, ZC3H7B, ZCCHC24, ZCCHC7, ZDHHC2, ZDHHC4, ZFAND1, ZFPM1, ZGRF1, ZMYND10, ZMYND8, ZNF10, ZNF132, ZNF154, ZNF16, ZNF213, ZNF256, ZNF257, ZNF267, ZNF28, ZNF281, ZNF300, ZNF320, ZNF322, ZNF33A, ZNF354A, ZNF358, ZNF367, ZNF429, ZNF430, ZNF431, ZNF467, ZNF48, ZNF484, ZNF516, ZNF517, ZNF525, ZNF528, ZNF563, ZNF585B, ZNF587B, ZNF589, ZNF600, ZNF605, ZNF613, ZNF658, ZNF672, ZNF701, ZNF717, ZNF718, ZNF736, ZNF740, ZNF749, ZNF765, ZNF770, ZNF773, ZNF783, ZNF792, ZNF800, ZNF813, ZNF829, ZNF90, ZNG1A, ZSCAN12, ZSCAN16, ZSCAN2, ZSCAN26, ZSCAN9
Column: 42003_2026_10840_MOESM5_ESM.xlsx-S8-Unnamed_6

Genes (472): ABCC3, ABHD17A, ABLIM3, ACTA2, ACTR1B, ADGRE2, ADHFE1, AGRN, AKIP1, ALAD, ALDOA, ALG12, ALG6, ALKBH2, ALOX12, ANTXR2, AP4M1, APBA2, APOL6, ARG1, ARHGAP10, ARHGAP18, ARHGAP24, ARHGEF7, ARL15, ARL4C, ARMC2, ARPC1B, ARRDC2, ASAP2, ATAD3B, ATG14, ATMIN, ATP2B1, ATP5ME, ATP5MGL, ATP5MJ, ATP5PD, ATP6V0C, ATR, ATXN2, AUTS2, AZIN1, B3GNT7, BATF3, BCAS4, BCL2L12, BCL2L13, BICRAL, BIN3, BMP1, BTN3A1, BTRC, C1QA, C1orf162, C3orf62, C9orf72, CACUL1, CARD9, CARS2, CASP5, CAVIN2, CBR1, CCDC154, CCDC159, CCDC167, CCDC43, CCDC51, CCDC93, CCR8, CCT2, CD101, CD1D, CD5, CD72, CD79B, CD9, CDC14B, CDC34, CDC42SE1, CDH1, CEACAM1, CEBPD, CFAP161, CGGBP1, CHCHD1, CHRAC1, CINP, CKLF, CKLF-CMTM1, CLEC10A, CLEC1B, CLEC5A, CLEC7A, CLIC3, CLU, CMKLR1, CMSS1, CMTM5, CNOT6, COA4, COMMD9, COQ10B, COQ2, COX4I1, COX7C, CPM, CPSF6, CTDSPL, CXCR5, CYB5R1, DBNDD1, DCAF10, DCAF5, DHX29, DHX33, DHX58, DNA2, DTX2, DYRK2, EBLN2, EEF1B2, EGF, EGR1, EHD3, EIF2AK2, EIF5AL1, ELOVL7, EMC10, ENG, ENGASE, ENKUR, EOGT, EPB41L3, EPB42, EPN1, ERAP2, ERBB2, ESAM, ETFB, EXOC7, F13A1, FAM117B, FAM13B, FAM149B1, FAM50B, FBXL12, FBXL8, FBXO44, FERMT3, FKBP1C, FNBP1, FRMD4B, FSTL1, G0S2, GBP1, GBP2, GBP4, GCHFR, GLB1L, GLCCI1, GLIPR1, GNB5, GNG11, GNG7, GP1BA, GP5, GP9, GPR107, GSTK1, GSTO1, GTF3C5, GTPBP1, GUCY1A1, GUCY1B1, GZMK, H1-2, H2BC7, H4C12, H4C6, HACD2, HACL2, HAGH, HAUS5, HDLBP, HECTD3, HELZ2, HERC6, HIGD1A, HINT1, HIP1, HIRA, HNRNPLL, HSD17B4, HSF5, HSPE1, IFI30, IFI44, IFI6, IFITM2, IFT20, IFT52, IKZF1, IL18, IL32, IL4I1, ILK, IMP4, INPP5A, INTS5, IPO11, IRAK3, ISL2, ITGA2B, ITGB3, ITGB5, ITLN1, JAKMIP2, JAM3, JAML, KATNBL1, KHSRP, KLC2, KLHDC1, KPNA3, KREMEN1, KRR1, L3MBTL2, LAMTOR5, LGALS3BP, LIMS1, LMNA, LMO7, LOC102724023, LOC102724159, LPAR6, LRMDA, LTBP1, LYSMD4, LYST, LYZ, MAEA, MARCHF1, MARK3, MCRS1, MED16, MED26, MGLL, MGST1, MMP25, MMRN1, MPHOSPH8, MPL, MRPL33, MS4A6A, MSMO1, MX1, MX2, MYCT1, NCKAP5L, NDUFB2, NDUFS6, NEURL1, NGRN, NHLRC3, NIT1, NLRC5, NNT, NOCT, NOTCH2NLA, NPDC1, NPTN, NT5DC2, NUCLEOLIN, NUGGC, OAS3, OPLAH, ORMDL2, OVGP1, OXA1L, P2RX4, PARP12, PARP14, PARP8, PARVB, PCED1A, PCMT1, PDE3B, PDE5A, PDE8A, PDHB, PEX39, PF4, PHETA1, PIGBOS1, PIK3R4, PKIG, PML, POLR2E, POLR2I, POLR3F, POP1, PPBP, PPM1L, PPP1R3B, PPP4R1, PPP4R3A, PRCC, PRDX5, PRKAR2B, PROS1, PRSS21, PSKH1, PSMB7, PTGS1, PTPA, PTTG2, PURB, PXK, PYCR2, QSER1, RAB27A, RAB5A, RAF1, RBBP5, RBM18, RBM33, RCBTB2, RCCD1, RELA, REM2, REPS1, RESF1, REXO1, RNPEPL1, RPA3, RPL15, RPS16, RRAS2, RSL24D1, RTN1, SACS, SAMD8, SAMD9L, SATB1, SBF2, SCAF1, SCAF4, SCAI, SCARB2, SDC4, SDHAF1, SEC22C, SEC24B, SELENOF, SELP, SENP5, SEPTIN9, SERPINB6, SFMBT2, SH3BGRL2, SIGLEC1, SIGLEC8, SLAIN1, SLC12A9, SLC17A5, SLC24A3, SLC26A2, SLC37A1, SLC66A2, SLC7A5, SMG1, SMG6, SMIM5, SNTB1, SP4, SPOCK2, SPTA1, SSH3, ST6GALNAC2, STAT1, STK38L, STOML1, STXBP2, SUCLA2, SUMO1, SUPT4H1, SYNGR2, TAF4, TALDO1, TAX1BP1, TDRD9, TERF2, THBS1, THRAP3, TIMM8B, TLE1, TLR1, TLR6, TMED7, TMED9, TMEM123, TMEM138, TMEM183A, TMEM250, TMEM258, TMEM69, TMTC1, TNFRSF18, TNFSF12, TNNT1, TOMM7, TP53, TP53INP1, TPGS2, TPM4, TPST1, TRA2A, TRAF2, TRAM1, TRAPPC1, TRAPPC2L, TREML1, TRIAP1, TSPAN33, TSPAN9, TTC9, TUBA1C, TUSC2, TUT7, TXLNA, UAP1L1, UBAC1, UBE2E1, UBE3B, UBP1, UBXN2B, UCHL5, UPK3A, USP24, VCL, VPS35L, VPS45, VPS50, VTI1B, WASF3, WASHC5, WBP1, WNT10B, XPO5, YPEL3, YTHDF3, ZBTB16, ZFP69, ZNF154, ZNF189, ZNF236, ZNF274, ZNF32, ZNF322, ZNF362, ZNF418, ZNF443, ZNF493, ZNF585A, ZNF595, ZNF615, ZNF708, ZNF777, ZNF814, ZNF835, ZNG1A
Column: 42003_2026_10840_MOESM5_ESM.xlsx-S9-Unnamed_0; 42003_2026_10840_MOESM5_ESM.xlsx-S9-Unnamed_2

Genes (88): ACOXL, ADAM12, ADH1B, ADH4, ADH7, AHSP, ATP10A, B4GALT5, BICDL1, BLTP1, CDH12, CEACAM18, CELF5, CLMB, CPEB1, CRIPT, CTH, CTNNA3, CUBN, DISC1, DPP6, DPYSL2, EDAR, EGLN1, EIF4B, EMB, ENPEP, EPAS1, EPB41L4A, FA2H, FLI1, FSHR, GPR132, GUCD1, HIVEP3, HLA-DQA1, HLA-DRB5, IGFBPL1, IL19, IMPG2, ITGB5, ITM2B, KCTD8, LNPEP, LTBP1, MLXIP, MOBP, MRO, MYT1, NAMPT, NEK7, NRXN1, NTSR1, NUDT3, NXPH1, OCA2, OSBP2, PCDH7, PPARA, PRKCE, PTPRM, QTRT2, RAB11FIP5, RHOQ, RPS14, RPSA, RTN4RL1, RUNX1, SCARB1, SEMA3E, SLC52A3, SLC6A12, SLITRK6, STARD13, TADA1, TAF1C, TAFA1, TMEM247, TNK2, TNRC6B, TRIM67, TRPC3, TSNAX, TYR, UNC13C, UTRN, ZDHHC14, ZNF317
Column: 42003_2026_10840_MOESM5_ESM.xlsx-S10-Unnamed_11

Genes (13): AUTS2, CKLF, ERBB2, MAGED1, NEURL1, OPLAH, PURB, RCCD1, RELA, TLE1, TLR1, TLR6, ZBTB16
Column: 42003_2026_10840_MOESM5_ESM.xlsx-S11-Table_S11_SMR_Causal_Genes_Annotation

Genes (12): AUTS2, CKLF, ERBB2, MAGED1, OPLAH, PURB, RCCD1, RELA, TLE1, TLR1, TLR6, ZBTB16
Column: 42003_2026_10840_MOESM5_ESM.xlsx-S11-Unnamed_1

Paper: PMC13558674 (part 2 of 3)
